Gene lists read by software from the paper's tables and supplementary files (Rummagene). Names were converted to human gene symbols, whatever the organism studied; row order is not kept.

Genes (58): IRX3 HDAC4 GNG11 ADORA3 CDC6 OR10H3 ALOX12 MMP7 CD74 SWAP70 PDGFA TGM2 PPBP ZNF132 PTGES LGI1 OR51E2 HTR2A GTF2E1 TACSTD2 GABRG2 CFB XCL1 KCNIP3 TNFRSF17 SIX1 CEP290 FCGR1A IL36RN SERPINE1 OR2T2 GPR39 PTHLH MITF HOXC10 AR SELE GPR88 CCL19 PIR CD274 VGLL3 IL4 ITGB6 IL17A ELANE F3 FGF1 FZD4 WNT7A SOX5 TAS1R3 ORM1 ZNF140 REG3A ZFX GNG5 RORA
Column: pone.0083766.s004.doc-0-Gene_name
Caption: was eluted in a final volume of 20 µl. The primers are listed in **Table S1**  Sequences of primers for real-time RT-PCR amplification of 59 selected genes.(DOC)  Click here for additional data file

Genes (85): CFB LGR5 CCL8 FGFR3 AR DCX NLRP1 HLA-G ITGB6 MS4A2 XCL1 HLA-A AK7 HLA-DRB3 CYP1A1 OR56B4 SCN2A HLA-DRB1 GNG5 CEPT1 IL17A FGFR1 TGM2 CASP3 GSTA1 DGKZ DMD OR2B6 MDH1 FMO1 PDX1 CACNA1H CANX ADH1B HLA-B RB1CC1 EPHA7 OR2T2 ADCY2 ANK1 COL6A6 DNAH1 KCNIP3 CYP11B1 LILRB3 SLPI IGFBP2 FGF1 CADM3 SFRP1 ZSCAN31 IL1R1 GRB2 LRRC4C MBOAT2 POLE DSE SH3GL1 SEMA3A SIX1 MYL2 BMP5 SNRPD1 NKD1 RPS27 KRT17 NDST3 KIR3DL1 OR52E2 C4BPA CYP2A6 ZNF140 HLA-DPA1 PEX5 H4C16 CD1B CDC20 NMNAT2 DNM1 WNT7A CSF1 RPS2 CDS1 OR5B21 NRXN1
Column: pone.0083766.s005.doc-0-Symbol
Caption: using microarray analysis. More than 1000 genes were up- or down-regulated to varying degrees (**Table S2**)  Differentially expressed genes in rhesus neonates during the EV71 infection by microarray assay.(DOC)  Click here for additional data file

Paper: PMC3879270
